Paper: PMC5117786
Source: Rummagene, which extracts columns of genes from supplementary tables. Genes are given as human symbols even where the study used another organism, and not in the table's order.

Column: bjc2016291a.nxml--Marker
Caption: seven markers to assess their previous relevance with respect to PCa and as biomarkers (**Table 2**)  Literature-informatic analysis for PCa marker proteinsSGCDTSR1VWA5B2CST3SRCSAA1KLK3
Genes (7): KLK3, CST3, SAA1, SRC, SGCD, VWA5B2, TSR1

Column: bjc2016291x4.xls-all-data-Gene_name
Caption: Click here for additional data file
Genes (925): SPEG, OLFM1, PSME4, AKAP3, PRKCI, KRT17, KRT2, MMP2, MYO15A, DNAH17, R3HDM1, GSN, SERPINA11, APC2, SMARCAD1, APP, C5, CST3, C8B, PHIP, DBP, PLD1, F8, KRT33B, LAMP2, ANKRD24, ACTB, PCBP4, ATRN, VWF, CELSR3, TDRD9, PRSS1, VWA5B2, CDR2, VASN, SPTAN1, APOB, COTL1, MFHAS1, CCN2, C7, DEFA1, UNC5B, HYDIN, HOOK3, GBP2, CEP350, ZKSCAN8, KCNQ3, HSD17B10, LDHA, GAPDH, MED23, ITGAL, FUCA1, NID1, SH3BGRL3, XIRP1, C1orf56, KRIT1, SLC9A3, YKT6, SERPINA10, DSP, MGP, TEX55, SMG7, ZNF592, APOE, DLG4, ATP8A2, PPBP, MPP3, KIF23, LBP, TTC28, MYBPC1, MYO18B, CDH13, HCFC2, MASP1, ADCY5, APMAP, LDHB, RASAL1, WASHC5, NSMF, RGS1, VPS39, CCT5, TFPI, VCL, NOTCH3, HPRT1, LRP1, TXNRD3, EIF4G1, PTK2, EIF2AK1, UGT1A9, PRKCSH, TGM4, OGN, ACAN, CA6, HK3, MANBA, USP6NL, HS3ST6, HSPG2, SERPIND1, FBLN1, BACH1, MST1, KLK3, AHR, KLKB1, C1QA, NIPBL, LRRC30, H3-5, CETP, ZZEF1, CCDC88C, TSR1, PI16, FETUB, CRACD, PRG2, PTGR3, DOHH, VTN, PSKH2, SERPINA1, CLSPN, DBN1, TP53BP1, NCKAP5, GUCA2A, SNAP23, TUBB1, IRF7, ZFHX4, VPS13C, ZNF687, JPH2, ASGR2, BECN2, WDR11, RBM41, CRHR1, AXL, ZNF66, APOF, IGLL1, VPS52, ICE1, WNK3, ROBO4, CASP14, TNXB, THBS4, CMYA5, LCAT, MMRN2, CFHR1, GANAB, PROC, MSN, RGS12, CCNB1IP1, FUCA2, GUCY2D, PVR, PTPRU, GTF3C1, PARS2, IL1R2, ZMIZ1, MAP2, HS3ST2, LGR5, MDN1, POLR2A, GRIPAP1, CHD7, INTS1, ITIH2, ADAMTSL4, DPP4, ATAT1, TGFBI, HBA1, KMT2D, ZFR2, NAA25, CPN1, TAS2R4, CAVIN3, JCHAIN, HSP90B1, LRG1, FN1, COG3, CLASP1, CHGA, SAMD9L, POSTN, STAU2, MED13, CYP3A4, ARHGEF9, PROS1, MEP1A, C1R, TICRR, DBH, LRR1, ITGB1, NDST1, MBL2, SLC6A1, FAM3C, SLC16A8, COL6A6, IGFALS, CYFIP2, PEPD, PTPRG, ZNF350, PAXBP1, CNTN1, GC, MYCL, ANG, KDM5A, MADD, ANKRD6, KRT31, GPR18, XPO4, S100A7, LNPEP, GJA4, MCF2, DENND1A, IGF2, AMBP, PI4KA, AFAP1L2, ADIPOQ, OVCH2, DNAH6, FGA, CHL1, CCDC141, MINPP1, LAMC2, RNF213, LRTM3, PSME3, MEGF8, LIAT1, NUP210L, GP5, KCNH2, PLXDC2, ZNF587B, CAPN9, CCNB2, EFNA4, BUD13, VCAM1, SERPINF2, HBD, APOC2, SAA2, GPLD1, IGFBP5, DNAH5, CIITA, N4BP1, TFRC, PEX1, LRRN3, SRC, GPR180, LIMA1, MSH3, NDNF, NAGLU, APCS, HLA-A, MAN2A1, PARK7, AGT, FHIP2A, DCAF4, STARD3NL, FASN, CFP, CFD, PCBP2, F10, MANSC1, KRT6A, DHX29, FARP1, MPO, NPC2, FLT1, SYNE1, MYL6B, AP1G1, CTNND2, PRSS56, ANXA11, NDUFAF5, ITPR1, TMPRSS11A, CEP97, RAB4B, ADAMTS13, MS4A14, USP24, KIT, DST, LTBP1, CACNA1E, LGALS3, BST1, CAB39L, DZIP3, B2M, HEY1, ANKRD30A, SCARA3, SHBG, ITIH4, MAGEE1, RABEP1, CFHR3, KLB, LRBA, URB2, MCM2, SPINT1, HSD17B6, DAPP1, FOXP3, TNC, IAH1, TREML1, FERMT3, LGALS1, HERC1, TAF7, DCD, DYNC1H1, PON3, BCO1, BTD, RELCH, TMCO6, PPIA, TPM4, NBAS, TRRAP, BMPER, SPARC, KIFC3, TPRN, SAA4, SERPINC1, LRGUK, PLXNB1, RAB42, DYNLT4, MFNG, A1BG, RUFY1, DQX1, RAD18, SUPT6H, AIPL1, FGB, KRT86, MTOR, ABI3BP, PAM, CHPF2, ATRX, PDIA3, USP8, EVPL, FRMPD1, PIK3IP1, MAN2A2, SFTPB, CD5L, ATP6AP1, TMEM52, PRDM15, RYR1, LMNA, TRPV6, S100A6, PLEKHH1, DDX60, HLA-DRB1, CC2D1A, HP, RNF20, KYAT3, APOC4, FCN3, SMC3, TBC1D25, FCN2, WDR81, TMEM200C, CAMP, C1QC, DMKN, ARFGAP2, GLRX3, TNRC6A, CCDC18, ZNF638, FCGR2A, MEI4, TBC1D10B, TUBGCP2, CTBS, ITIH1, TAF2, CILP, SERPING1, CP, ADCY8, GOLGA8B, EID2, KL, RPL8, COL1A2, THAP9, AKAP17A, PIK3R4, LTF, CDH2, LAMB1, CAGE1, CYFIP1, KCNQ2, RTN4RL2, DGKH, ZNF425, PCDH15, CLIP1, PCDH12, ZFYVE26, ITIH5, STRIP2, MMP9, RARRES2, GRIN2A, GNPTG, DPT, LMO7, CD163, COLEC10, ARHGEF10L, BDP1, PRDX1, PFN1, COX11, STAG2, KIAA1614, SBSN, SELENOP, KANK1, JCAD, HMCN2, APOA4, C4A, WDR36, ISLR2, CCDC68, ERCC6, KRT16, H4C1, PTPRF, HLA-B, SRCAP, CKM, COL18A1, CPB2, PAFAH1B2, PSG4, A2M, IL1RAP, ITGA2B, PLTP, IRS2, SORT1, IFT81, LUM, PELP1, SNED1, NRG3, PATJ, SGSM2, DNAH8, CR2, SPZ1, CAT, ADARB1, CRACR2A, FCGBP, IFT88, CBX4, TLN1, DLG2, NLRP6, CCDC14, LGALS3BP, GPX3, RSBN1L, HPX, GNL1, COL6A3, AHSG, ZNFX1, IPCEF1, CHD3, FCGR3A, F2, DEPP1, EFNA1, LMAN2, F11, SLITRK1, GOSR1, ABCC2, LRPPRC, TRPM7, HRNR, ANAPC5, P4HB, CFHR2, ZNHIT6, MASP2, ATAD5, EFEMP1, MAN1A1, SLC3A1, CYP1B1, GPI, CALML5, C4BPA, ACOT9, HLCS, PLG, PLK2, DCDC2, HACL1, LPA, FAM187A, MTMR1, GCNT3, PRG4, IQSEC1, ICOSLG, HGFAC, PIGR, MED30, KRT10, PCOLCE, S100A8, SERPINA4, ORM2, KNG1, TAGLN2, VNN1, CCDC81, EXOC6B, PATL1, CLU, THBS1, PCDHB12, CD44, MMRN1, APOA5, YIPF3, KPRP, PKLR, CERKL, PNPT1, CFHR4, KIRREL1, MUCL1, SPARCL1, PDLIM4, PZP, SNAP25, KLHDC1, AFM, RPL3, NFASC, ANPEP, F13B, PTGDS, ELANE, HRG, COPS4, H6PD, CEACAM7, KIF5C, CCL5, C2, AOC3, MYH13, SERPINA6, PPIB, CNDP1, MTCL1, CTSS, ADGRG4, H2AZ1, TMSB4X, UTP11, C4B, FLNA, AXDND1, RTTN, YWHAQ, C1RL, BRIP1, CPAP, PDE4DIP, ST6GAL1, SERPINA3, ZFY, PLA2G7, SKA3, SULF2, C6, FBN1, RNF207, ERAP2, PLOD2, IGLL5, DNAJC8, ZYX, CDHR2, PLCB4, C8A, SERPINA7, TPM3, XIAP, ATR, TIMP1, PNCK, MYH14, UTP14A, NSUN7, GNE, WDR4, CCDC40, DZIP1L, TARS1, DPEP2, F13A1, C1QTNF3, RALGPS2, APOM, PRTN3, CREBRF, F9, APOH, ISLR, F5, NPPA, F12, DRC11, CPN2, GLIPR2, LCP1, AKAP6, KRT9, GARIN6, ASH1L, TASOR, CDC5L, XIRP2, C3, ITGA11, ZBTB4, HPR, CRP, GRID1, CEP250, RCOR1, IPO9, CEP131, ZNF142, SLC14A2, SERPINA5, COMP, HBB, SSC5D, GOT2, LRRC8C, APOD, APOA2, TRIM65, TBC1D8, C9, TUBA1C, SCLT1, GCC2, RASEF, HSPA5, IGFBP2, ADGRA3, ABCC9, PLXNA3, ITGB6, ITPKA, ABRACL, LRRC9, PROCR, FABP5, KLHDC9, TNRC18, CCDC150, PODXL, TIMM10B, PRKAG3, IRX5, PDLIM1, QSOX1, ANKLE2, NRP1, FASTKD5, TEX9, CFB, ZNF282, LILRA1, ZFTRAF1, SEC61A2, TACO1, HIF1A, APEH, C8G, AZGP1, ARID2, PSMB8, ITIH3, C1QB, SLC61A1, HELZ, ZNF615, CLTCL1, CFHR5, ZBP1, IGF2R, ZNF471, ACACA, MRC1, CDH1, ALDOA, FAM50A, TNFAIP8, RALGAPA2, ACVR2A, MACO1, ADGRF5, KANSL1L, INPP5D, FCSK, MCAM, DSC1, VIL1, RBP4, COL6A1, CEP128, ZNF598, CRISP3, C4BPB, ATOH1, ANKRD34A, CRTAC1, MKI67, PCYOX1, OR6K3, F3, NQO1, ALB, SNTN, CFH, PRMT9, FBXW7, PON1, ECM1, NUF2, TF, DMPK, BRPF1, PF4, DNAJC11, APOL1, CLEC3B, APOA1, C1S, RANBP10, CFI, HIVEP1, ZNF506, HTT, FGG, MCCC2, PRDX2, F7, IHH, KIAA0825, RTN4R, CTNNA2, TDRD7, HABP2, VSIG4, EDRF1, OCSTAMP, PTPRJ, CAVIN2, UNC45A, ABCB9, BRINP3, ELL3, FHAD1, OPTN, CUX2, SRGN, MYOC, MAP1B, CFAP45, OAF, SERPINF1, CD59, CACNA2D1, APOC1, ECE1, PSPC1, ORM1, TTN, TTC3, PTPN7, IGFBP7, GRK2, CD14, GPATCH2, ICAM2, NLRP13, IFNE, KRT14, SYCP2L, CDH5, POM121L2, EXTL3, NEB, N4BP3, IDE, BLM, GP1BA, PROZ, UTRN, SPN, S100A9, SCYL2, MBD4, BMP1, ACTR2, EGFL6, LRRC59, SPP2, IGFBP4, CHAMP1, COL4A3, LRRK1, CBLN2, WDCP, MED14, CD109, HYAL1, PGLYRP2, ZNF296, SOD3, MYO1D, NCAM1, NFYC, TTR, GSR, MTHFR, ERMARD, ARF3, RRAS2, TRIP11, SVEP1, KRT1, CALD1, GTF2I, TCN1, USP25, SGCD, MYH9, RNF180, IGFBP3, KRT5, SIRPB1, CHADL, HBG1, UGT8, APOC3, PRX
